Paper: PMC9158156
Gene lists read by software from the paper's tables and supplementary files (Rummagene). Names were converted to human gene symbols, whatever the organism studied; row order is not kept.

Column: 13195_2022_Article_1018.nxml--VUS
Caption: In eight families, we detected six different pathogenic variants in known dementia genes (Table **2**)  Pathogenic variants and rare VUS identified in dementia-related genesPathogenic variantsAPPaGRNPSEN1bPSEN1PSEN1a,bSORL1Variants of uncertain significanceABCA7BIN1CR1FERMT2MADDPRNPSORL1cSQSTM1
Genes (8): ABCA7, BIN1, CR1, FERMT2, MADD, PRNP, SORL1, SQSTM1

Column: 13195_2022_1018_MOESM1_ESM.xlsx-Table_S2_excluded_variants-Unnamed_6
Caption: included in a comprehensive list of reported AD and other dementia-related genes/loci (Additional file **1**)  Additional file 1: Table S1. List of dementia related genes and loci that were analyzed in the exome sequencing data for each family separately. Table S2. List of variants and genes that were excluded following manual evaluation using the Integrative Genomics Viewer (IGV). Table S3. List of variants (n = 35) included to compute the Polygenic Risk Score (PRS). Table S4. Clinical and genetic findings of all affected individuals (n = 77) and unaffected relatives (n = 4). Table S5. Selection of genes shared by two families with possible connection to dementia based on literature search. Table S6. Total list of candidate genes (n = 37) and variants (n = 78) occurring in ≥2 families selected for replication analysis. Table S7. Replication analysis of candidate genes. Table S8. Replication analysis of candidate variants
Genes (11): ANKRD36, ANKRD36B, ARSD, CNN2, FAM20C, MAGEL2, MUC12, MUC16, PABPC3, PRIM2, TAS2R30

Column: 13195_2022_1018_MOESM1_ESM.xlsx-Table_S3_PRS_variants-Unnamed_1
Genes (33): ABCA7, ABI3, ACE, ADAM10, APH1B, APP, BIN1, CASS4, CD2AP, CD33, CHRNE, CLU, CR1, ECHDC3, EPHA1, FERMT2, HLA-DRB1, HS3ST1, IL34, INPP5D, IQCK, KANSL1, MS4A2, PICALM, PILRA, PLCG2, PTK2B, SCIMP, SHARPIN, SORL1, SPI1, TREM2, TREML2

Column: 13195_2022_1018_MOESM1_ESM.xlsx-Table_S5_literature_search-Supplementary_Table_5_Selection_of_genes_shared_by_two_families_with_possible_connection_to_dementia_based_on_literature_search
Genes (9): CDH4, CNTNAP5, GLDC, KDM2B, PCM1, RBFOX1, RYR3, SEMA4C, TTC3

Column: 13195_2022_1018_MOESM1_ESM.xlsx-Table_S7_replication_genes-Supplementary_Table_7_Replication_analysis_of_candidate_genes
Genes (37): AHNAK, BRWD1, CAMTA2, CCDC9B, CDH4, CGNL1, CNTNAP5, COL6A3, ELP1, ENPP2, FITM1, FNDC1, GLDC, GUCA1C, HNRNPA1L2, KDM2B, LCA5L, LRP1B, LRRC45, NEB, NFAT5, NOTCH1, PCM1, PGAP6, PHETA1, PLEC, PRLR, RBFOX1, RYR3, SEMA4C, TDRD6, TOR2A, TRAPPC10, TTC3, TTN, WDHD1, WDR87

Column: 13195_2022_1018_MOESM1_ESM.xlsx-Table_S8_replication_variants-Supplementary_Table_8_Replication_analysis_of_candidate_variants
Genes (29): BRWD1, CDH4, CGNL1, COL6A3, ELP1, ENPP2, FITM1, FNDC1, GLDC, GUCA1C, HNRNPA1L2, LCA5L, LRP1B, NEB, NFAT5, NOTCH1, PCM1, PGAP6, PHETA1, PLEC, RBFOX1, RYR3, SEMA4C, TDRD6, TOR2A, TTC3, TTN, WDHD1, WDR87
